Source: Rummagene, which extracts columns of genes from supplementary tables. Genes are given as human symbols even where the study used another organism, and not in the table's order.

Genes (31): PAX4, PDX1, INSR, PLIN1, INS, GATA4, PIK3R1, HNF1A, LMNA, CISD2, DCAF17, HNF4A, APPL1, CEL, ZBTB20, PPP1R15B, AKT2, GCK, DNAJC3, RFX6, ZFP57, NEUROD1, HNF1B, DYRK1B, PPARG, GATA6, KCNJ11, TRMT10A, SLC29A3, PCBD1, POLD1
Column: 3511281.f1.docx-0-ABCC8
Caption: Table 1. The panel consists of known genes for monogenic diabetes including all exomes and intron-exon junction detected by next-generation sequencing. The selection of genes was based on Ellard S et al. (Diabetologia 2013;56:1958–6) and previously published results  Click here for additional data file

Paper: PMC8429022
